Gene lists read by software from the paper's tables and supplementary files (Rummagene). Names were converted to human gene symbols, whatever the organism studied; row order is not kept.

Genes (67): ADGRL1, ADORA2A, AXL, BMP7, BSG, C5AR1, CADM1, CD226, CD44, CMKLR1, CSF1, CSF1R, CSF3, DLL1, EGFR, EPHA1, EPHA2, EPHA3, EPHB2, EPOR, ESR1, FGF1, FGF10, FGF18, FGF2, FGF7, FPR3, HGF, HLA-DPB1, IGF1, IL6, JAG1, MST1, NCAM1, NOTCH1, NOTCH2, NOTCH3, NRG1, NRG2, NRG3, NRP1, NRP2, NTN1, NTRK1, NTRK2, PDGFRA, PDGFRB, PTGIR, RSPO2, RSPO4, S1PR2, SEMA4A, SIRPA, SLIT2, TGFB1, THBS1, TIMP1, TNFSF14, TYRO3, UNC5B, UNC5C, UNC5D, WNT2, WNT2B, WNT5A, WNT5B, WNT9A
Column: MCO2-7-e71123-s001.docx-0-Ligand

Genes (64): AIMP1, AREG, BDNF, BTC, CADM1, CD36, CD44, CD47, CNTN1, COPA, CSF3, CSF3R, CXCL1, DCC, EFNA5, EGF, ERBB3, ERBB4, FGFR1, FGFR2, FGFR3, FGFRL1, GAS6, GHRL, GRN, HBEGF, HEBP1, HRH1, IGF1R, IL34, JAG2, KITLG, LGR4, LTBR, MIF, MST1R, NAMPT, NECTIN2, NOTCH1, NOTCH2, NOTCH3, NRG1, NTN1, NTN4, PDGFC, PDGFD, PLXND1, PPIA, PTPRK, RARRES2, ROBO1, ROBO2, ROR1, RPS19, SEMA3A, SFRP4, SLC7A1, TAFA5, TGFA, TGFB1, VDR, VEGFA, VEGFB, WIF1
Column: MCO2-7-e71123-s001.docx-0-Receptor

Paper: PMC13740674
